Paper: PMC3470327
Gene lists read by software from the paper's tables and supplementary files (Rummagene). Names were converted to human gene symbols, whatever the organism studied; row order is not kept.

Column: e-68-o2957.pdf-0-Unnamed_0
Genes (10): C12orf57 PLAC8 C5 C2 SUPT20H C4A C9 C7 C3 C6
